Paper: PMC6467893 (part 1 of 9)
Gene lists read by software from the paper's tables and supplementary files (Rummagene). Names were converted to human gene symbols, whatever the organism studied; row order is not kept.

Column: 41467_2019_9762_MOESM5_ESM.xlsx-ADC_MutSig-gene
Caption: In lung ADC, TP5**3**  Supplementary Data 3
Genes (254): ADAM23, AJAP1, AKIRIN1, ALG1L2, ALPK1, AMELX, AMZ1, ANAPC10, ANKMY2, ANKRD44, AP1AR, AP1S3, ARMH1, ARTN, ASAP1, BAGE3, BHMT2, C10orf53, C16orf54, C19orf38, C5orf47, CACNA1E, CAMTA1, CAPN12, CBX4, CCL20, CD1A, CDH22, CDH9, CEACAM8, CIMAP1D, CKAP4, CLEC2A, CMKLR2, CNGA2, CRISP1, CRYGN, CTNNB1, CXCL5, DCX, DENND1A, DGKB, DHRS4, DIO3, DISP3, DNASE1L2, DNASE2B, DPYSL2, DUSP1, DUSP22, EAF1, EFNA5, EGFR, EIF5AL1, F9, FAM131C, FERD3L, FKBP14, FOXD4L5, FOXI1, FOXN2, FZD1, FZD2, GABRA2, GABRG2, GAMT, GBX2, GDA, GIMAP6, GJA5, GLRX5, GLYATL3, GOLGA6L1, GPX8, GRM8, GSTA2, GUCY2F, GYPA, H1-4, H4C2, HCFC1R1, HCN1, HHLA1, HOXB5, HTR3A, IFNA13, IL9R, INSC, IQSEC2, ITGA4, ITPKB, KEAP1, KIF1A, KLF5, KRAS, KRTAP10-5, KRTAP22-2, KRTAP5-4, KRTAP9-3, L2HGDH, LCE1F, LHX8, LOC728392, LRTM2, LYZL1, MAGEA6, MAP4K5, MCC, MKX, MNDA, MPL, MPV17L, MRAP, MRGPRE, MRGPRX1, MRPL15, MS4A7, MSC, MUC17, MUS81, MYF5, MYOD1, NANP, NBPF1, NEUROG2, NGLY1, NME7, NOS1, NPSR1, NTMT2, NUP35, NXPH2, OGT, OR10H5, OR10Z1, OR11G2, OR2A12, OR2AK2, OR2L13, OR2M5, OR2T2, OR2T34, OR4C15, OR4D5, OR4F15, OR4K15, OR4L1, OR4M1, OR4N2, OR52B6, OR52E6, OR5AR1, OR5H2, OR5L2, OR6N1, OR6P1, OR8G1, OR9I1, PAPPA2, PCDHA12, PCMT1, PDZD7, PEG3, PGAP1, PGK2, PHF21B, PITX1, PLA2G7, PM20D1, POM121L12, POP5, POTEE, POTEF, POTEH, POTEM, POU2F2, PPP2R2C, PRB2, PRIMA1, PROM2, PROP1, PRSS41, PTEN, PTPRN, PWWP2B, RAB26, RARA, REEP6, REG1A, RFX8, RGS8, RHBDL1, RNF222, RPL9, RPS9, RTL4, SBSN, SCML4, SEPHS1, SERPINB4, SFT2D3, SFTPC, SGCD, SLAMF9, SLC16A8, SLC17A6, SLC25A38, SLC71A2, SNAPIN, SNF8, SOCS4, SOST, SPATA19, SPATA20, SPINK2, SPMIP7, SPNS3, SRP68, STC2, TAAR8, TBC1D20, TBX18, TCEAL5, TCL1A, TIFA, TMEM132C, TMEM167A, TMEM175, TMEM69, TMPRSS11D, TNFRSF6B, TNR, TP53, TPD52L3, TPRX1, TPTE, TRIM69, TUSC1, UNC80, VCX3B, VKORC1L1, ZCCHC13, ZDHHC4, ZFHX4, ZNF248, ZNF44, ZNF595, ZNF679, ZNF716, ZNF718, ZNF791, ZNF799, ZNF804A, ZSCAN4

Column: 41467_2019_9762_MOESM9_ESM.xlsx-Fusion_Data-Gene1
Caption: detected in the CHOICE study included ALK-EML4 (n = 5), CCDC6-RET (n = 1), CD**7**  Supplementary Data 7
Genes (41): ACTB, ACTN1, ALK, ANKRD17, ARHGAP22, ARHGAP42, ATAD3C, ATP4A, ATP8A1, ATXN3, CCDC6, CD74, CHIC2, CLEC3A, CLTC, CNBP, COL1A1, DNAJB1, EIF3E, ETV6, EWSR1, EZR, FAT2, FGFR3, FOXO3, HIP1, HMGA2, HNRNPA3, HNRNPR, IRAK3, KIF5B, MAP3K13, MET, MSN, NPM1, PFDN1, PPFIBP1, RGS22, RHOH, SSBP2, THRAP3

Column: 41467_2019_9762_MOESM9_ESM.xlsx-Fusion_Data-Gene2
Caption: detected in the CHOICE study included ALK-EML4 (n = 5), CCDC6-RET (n = 1), CD**7**  Supplementary Data 7
Genes (51): AFF3, ARHGEF12, CCNB1IP1, CHIC2, COL1A2, CSMD1, DDX1, EML4, EPS15, ERI1, GRB14, HLTF, HMGA1, IDH1, LPP, MAML2, MAPK11, MECOM, MLLT10, NAAA, NDUFAF6, NFE2L2, NGF, NOTCH2, NXPE1, PIGR, PPARG, PRKAR1A, PRRG3, RAD51B, RBMS1, RET, ROS1, RXYLT1, RYR2, SDC4, SMYD3, SPARC, STK38L, SWI5, TACC3, TECR, TERT, THOC5, TLX3, TPM1, TSPAN9, UCKL1, UTY, VMP1, XPO1

Column: 41467_2019_9762_MOESM6_ESM.xlsx-SQCC_MutSig-gene
Caption: EGFR, and KRAS were among the top mutated genes, whereas TP53, KEAP1, NFE2L2, and KRTAP**4**  Supplementary Data 4
Genes (308): A4GNT, ABCB11, ADAM21, ADCY5, ADCYAP1R1, AGT, AICDA, AKR7A3, ALKAL2, ALX4, ANKRD30B, ANXA3, APBB1IP, ARHGAP23, ARHGEF15, ASTL, ATP6V1G3, BAGE3, BIRC7, C10orf53, C1QTNF4, C20orf202, C2CD4C, C6, C6orf120, C7, CA5A, CACNG3, CACNG7, CALCA, CALHM5, CBFA2T3, CCDC102B, CCDC141, CCDC28B, CCR1, CCT2, CD1C, CD200, CD209, CD226, CD3D, CDH10, CDK8, CDKN2A, CEACAM7, CEACAM8, CFHR4, CHST13, CHST6, CIB2, CLINT1, CLNK, CLTB, CNGB3, COL11A1, COL3A1, COLEC12, CPN2, CPO, CRYBA4, CRYBB3, CRYBG3, CSN2, CUL3, CYP11B1, CYP11B2, CYP46A1, CYSLTR2, CYTIP, DCANP1, DDI1, DDX3X, DEFB124, DNAJC4, DNASE1L2, DPPA2, DPPA3, DTD1, DUSP26, ECRG4, EEF1A2, EEF2KMT, EFNA4, ELOVL5, ELOVL6, EMID1, ENO3, ENTPD1, EPHA5, EPHB1, FAM162B, FAM174C, FAP, FBL, FBXL16, FBXW7, FCGR3B, FGF12, FGF22, FMO3, FPR1, GABARAP, GAL3ST1, GAP43, GARIN6, GDF2, GLRX5, GOLGA6B, GPR174, GPR31, GPR32, GPR4, GPR50, GPX5, GREM2, GRK1, GSX2, GTF2A1L, GYPC, H2AC13, H2AC16, HEPACAM2, HGF, HHLA1, HMG20B, HMGB2, HNF1B, HNRNPA2B1, HNRNPCL1, HRAS, IAH1, ID2, IDO2, IFNW1, IL17A, IL26, IL6R, IQSEC2, ITM2C, KCNJ3, KCNK17, KCTD8, KEAP1, KIAA2013, KICS2, KIRREL1, KLHL32, KRT20, KRTAP20-1, KRTAP4-7, KRTAP5-1, KRTAP5-4, KYAT1, LACRT, LBH, LCE3A, LDHAL6A, LDLRAD1, LGSN, LHFPL5, LILRA1, LILRB1, LPL, LPO, LRFN5, LRRC15, LRRIQ3, MAGEC3, MARCO, MCC, MED24, MEIS3, MMEL1, MRAS, MREG, MRPL32, MRPL36, MSI1, MTMR12, NACA2, NEK7, NEU3, NFE2L2, NLRP10, NLRP11, NPFFR1, NPVF, NR0B1, OC90, OR10G7, OR10K1, OR10K2, OR1A1, OR1J2, OR2C3, OR2M2, OR2M5, OR2T29, OR2T4, OR4C6, OR4K14, OR4M1, OR4S2, OR4X2, OR5A2, OR5V1, OR6C1, OR6Q1, OR6T1, OR8B4, OR8U3, OR9A2, OR9Q2, PAEP, PAGE2, PCDHGA2, PDZD7, PEX5L, PFDN6, PLCH2, PLPP7, PLSCR2, POTEC, POTEH, POTEM, POU2F1, PPA1, PPIA, PPIL6, PRAF2, PRB1, PRDM9, PRDX5, PRMT8, PRR16, PRR23A, PRSS1, PTEN, PXT1, REG1A, REG3G, RFPL2, RFPL4B, RHBDL1, RHOU, RIMKLB, RNF182, RRAS2, RSPO2, RTL4, RXRG, SATB2, SCG2, SDF2, SFT2D3, SGCD, SH2B2, SLC12A5, SLC6A19, SMR3B, SNX22, SOFU1, SPACA4, SPI1, SPRY4, SSBP4, ST18, STEAP4, SUN5, TAF13, TAFA1, TATDN1, TGIF2LY, THSD7B, TIE1, TLCD5, TMEM132C, TMEM215, TMEM40, TNN, TP53, TPRX1, TPTE, TRIM74, TRIP13, TSPAN16, TUBB3, UBTFL1, UMOD, UNC13A, UQCRB, UROC1, USP13, VAMP3, VEGFA, VN1R2, VSTM2B, WDR89, WFDC5, WIPI2, ZMAT1, ZNF718, ZNF799, ZNF804A, ZNF804B, ZP1, ZSCAN18

Column: 41467_2019_9762_MOESM8_ESM.xlsx-SQCC_Mut_Compare-Gene
Caption: mutation rates in the CHOICE study (Fig. 2d, Supplementary Fig. 4c, and Supplementary Data **6**)  Supplementary Data 6
Genes (842): A2M, ABAT, ABCA1, ABCB10, ABCC4, ABCF2, ABI3BP, ABL2, ACACB, ACP6, ACTG2, ACTN4, ACVR1B, ADAM10, ADAM28, ADAMTS12, ADAMTS14, ADAMTS2, ADAMTS4, ADAR, ADCY7, ADNP2, ADPRH, AFF3, AFF4, AGO4, AGPAT1, AIFM1, AIFM2, ALS2, AMBRA1, AMOT, ANGEL1, ANGPTL2, ANK3, ANKRD20A1, ANKRD44, ANO6, ANTXR1, ANXA3, AP1M1, APC, APLNR, APPBP2, ARAP2, ARFGAP1, ARFGEF1, ARHGAP31, ARHGAP35, ARHGEF12, ARID1A, ARID2, ARL13B, ARSD, ASAP1, ASAP2, ASNSD1, ASPHD2, ASS1, ASTE1, ATAD2, ATF7IP, ATIC, ATM, ATMIN, ATP13A3, ATP2A2, ATP6V0A2, ATP6V1A, ATP8B1, ATPSCKMT, ATXN2L, ATXN3, AXIN1, B2M, B3GNT7, BABAM2, BACH1, BAZ2A, BBS12, BCOR, BCR, BMP1, BOC, BPTF, BRAF, BRCA1, BRMS1, BST2, BTN2A2, BUD23, BYSL, C2CD3, CA11, CACHD1, CACNA1A, CANT1, CAPRIN2, CARF, CASD1, CBL, CBLL1, CBX6, CCDC14, CCDC174, CCT8, CD209, CD248, CD36, CD40, CD5, CD53, CD84, CDC14A, CDC20, CDH10, CDH3, CDK14, CDK17, CDKN2A, CEACAM19, CELSR1, CELSR3, CEP128, CEP19, CEP55, CEP57, CEP76, CGREF1, CHAF1A, CHD3, CHD6, CHD8, CHEK1, CHIT1, CHRNA3, CHST10, CIC, CIMAP1D, CLCN4, CLDN1, CLIP1, CLN3, CMBL, CNN1, CNNM1, COL12A1, COL15A1, COL1A2, COL27A1, COL5A2, COL6A3, COL7A1, COL8A1, COL9A2, COPA, COPS2, CPAP, CPEB4, CPED1, CPSF1, CPXM1, CPZ, CRADD, CREBBP, CRIM1, CRISPLD1, CRTC3, CSF1R, CSNK1E, CTSF, CTTNBP2NL, CUEDC1, CUL3, CWC22, CYB5R4, CYLD, CYP1B1, CYTH4, DACH1, DAPK2, DBN1, DCAF5, DCBLD2, DDX3X, DEF6, DENND4B, DET1, DFFB, DGAT2, DGCR2, DHRSX, DHX15, DHX32, DHX8, DIS3, DIS3L, DLST, DNAJB11, DNAJC10, DNMT1, DNMT3A, DNTTIP2, DOCK10, DOT1L, DPF2, DPY19L1, DPY19L4, DRC9, DROSHA, DSP, DST, DUSP22, DUSP9, DYRK1A, E2F2, ECPAS, EDC3, EDNRB, EEF2K, EEPD1, EFCAB14, EFS, EGFR, EHHADH, EHMT1, EIF2AK3, EIF3L, EIF4G1, EIF4G3, ELL2, EME1, ENAH, EP300, EPDR1, EPHB3, EPS8, ERBB2, ERBIN, ERG, ESCO1, ESF1, ESYT3, EVPL, EXOC1, EXOC8, EXPH5, EZH2, F2R, FAF2, FAHD2B, FAM107B, FAM3C, FANCF, FANCM, FAS, FAT1, FAT2, FBXL18, FBXL4, FBXO8, FBXW7, FCGBP, FCGR2B, FCHO1, FGFR3, FLT1, FN1, FOXE1, FOXP1, FRMD4A, FRS3, FUBP1, FUZ, FYB1, G6PD, GATAD2B, GCDH, GDE1, GIMAP6, GIMAP8, GJB1, GLB1L, GLB1L2, GMPPA, GNL3L, GOLGA3, GOLGB1, GOPC, GPANK1, GPKOW, GPRC5C, GREB1, GRHL2, GSTZ1, GTF2A1, GTF2H1, GUCY1A1, GYPC, GZMA, HCFC2, HCLS1, HDLBP, HEATR5B, HERC3, HERC4, HERC5, HEXD, HGD, HIF3A, HIVEP1, HIVEP3, HMG20B, HNF4G, HNRNPA0, HNRNPA2B1, HNRNPC, HNRNPK, HNRNPUL2, HOXB3, HRAS, HSPA14, HSPA2, HSPA6, HSPA8, HTRA1, IARS1, IBTK, IDI1, IFIH1, IFT22, IFT74, IGF2R, IGHMBP2, IKBKB, IL4I1, IL7R, ILF3, INPP5D, INPPL1, INSR, IQSEC2, IRF6, ITGAE, ITGAL, ITGAX, ITGB4, ITGB8, ITGBL1, ITPR1, ITSN1, KAT6A, KCNN3, KCTD3, KDM1A, KDM3B, KDM6A, KEAP1, KIF18B, KIF21B, KIF9, KIFC1, KIRREL1, KLF5, KLF6, KLF7, KMT2C, KMT2D, KPNA2, KRT4, KRTAP10-1, LAIR1, LAMA4, LAMB3, LAMC1, LAPTM5, LARP1, LARP4, LARP7, LATS1, LCOR, LDB2, LIMA1, LIPG, LLGL2, LMBRD1, LMLN, LMTK2, LNX1, LPCAT1, LPCAT3, LPIN1, LRP5, LRPPRC, LRRC15, LSG1, LTBP1, LTBP3, LTN1, LUM, LYAR, LZTR1, LZTS1, MAGEH1, MAML2, MANSC1, MAP1B, MAP9, MAPK8IP1, MARK4, MAST3, MATCAP1, MATR3, MB21D2, MBD1, MBD6, MCC, MCTP2, MDC1, MDM4, ME2, MED12, MED15, MED26, MET, MFN2, MFSD2A, MGA, MIA3, MIB1, MIEF1, MINDY4, MKRN2, MMAA, MOCOS, MON2, MORF4L1, MRPL2, MRPL21, MRPS35, MS4A6A, MSANTD3, MSH2, MSRB2, MTHFD1L, MTHFD2, MTM1, MTREX, MUC17, MUC2, MVP, MYF5, MYOF, N4BP1, N4BP3, NAA16, NADSYN1, NBPF9, NCKAP1L, NCOA3, NCOA6, NCOA7, NCOR2, NDUFV1, NEK9, NF1, NFE2L2, NFKBIZ, NFS1, NIPBL, NME3, NOP2, NOP56, NOTCH1, NPRL2, NR4A2, NSD1, NSFL1C, NSUN3, NSUN5, NT5C3A, NTN4, NUDCD3, NUDT12, NUMA1, NUP205, OAT, OCRL, OFD1, OPN3, OR11H1, OSER1, OSGEP, OXSR1, PABPC1, PABPC3, PACRGL, PACS1, PACS2, PALM, PANK4, PANX1, PARL, PARVB, PARVG, PBRM1, PC, PCLO, PCNT, PCNX1, PDGFRB, PDZD7, PFKFB2, PGBD1, PGK1, PHIP, PHKA1, PIBF1, PIGL, PIK3AP1, PIK3C2B, PIK3CA, PIK3R1, PIKFYVE, PIP4K2A, PKNOX1, PKP4, PLCL2, PLD2, PLEKHG5, PLEKHM3, PLOD3, PLXNB2, PLXND1, PMS1, PNISR, PNPLA8, POGLUT2, POLR3D, POP1, POT1, POTED, POTEE, POU2F2, PPARGC1A, PPP1R15A, PPP2R5B, PPP4R1, PPP6R1, PPP6R2, PPRC1, PRAG1, PRDX6, PRF1, PRIM1, PRKAR2B, PRKCB, PRKD1, PROM1, PRORP, PROSER3, PSEN1, PSEN2, PSMD3, PSMF1, PTEN, PTGDS, PTGIS, PTPN18, PTPN4, PTPRC, PTPRE, PTPRH, PTPRU, PTPRZ1, PUM2, QSER1, QSOX2, QTRT1, RAB11FIP1, RAB3GAP1, RAB3IL1, RAB3IP, RAC1, RAD50, RAD51D, RALGAPB, RANBP9, RAPGEF5, RARS2, RASA1, RASAL3, RASGRP3, RASSF9, RB1, RBBP6, RBM10, RBM26, RBM39, RBPMS, RC3H2, REPIN1, REST, RETREG2, RFC2, RHEB, RHOA, RIT1, RNASEH1, RND3, RNF111, RNF144A, RNF6, RNMT, RPAP1, RPS6KB1, RSAD1, RSAD2, RSBN1, RSPH3, RXYLT1, SAAL1, SAMD4B, SCAF8, SCUBE2, SCYL2, SDR42E1, SEC22A, SEC24C, SEC24D, SEC31A, SECISBP2L, SELENBP1, SELP, SELPLG, SEMA3A, SEMA4F, SERAC1, SERINC2, SETD2, SETDB1, SETX, SF3B1, SH3D19, SH3RF1, SH3RF2, SIGLEC1, SIRPA, SIRT1, SKIC3, SLAMF8, SLC11A1, SLC12A6, SLC17A9, SLC19A2, SLC29A2, SLC2A10, SLC2A5, SLC39A1, SLC39A6, SLC41A2, SLC46A3, SLC4A3, SLC4A4, SLC4A5, SLC60A2, SLC9A2, SLCO2A1, SLFN11, SLFN13, SMAD4, SMARCA4, SMARCC1, SMARCC2, SMG6, SNX24, SNX9, SOD2, SOS1, SOS2, SP100, SPAG1, SPEF2, SPG7, SPRY2, SPTY2D1, SRGAP1, SRRM2, SRSF2, SS18, SSH2, SSRP1, STAG2, STIL, STIM1, STIP1, STK11, STN1, STOX1, STRN3, SUCO, SUGP1, SUN1, SYNCRIP, SYNE2, SYNRG, SYT11, TAB3, TAF2, TAGAP, TARS2, TBC1D1, TBC1D14, TBC1D23, TBXAS1, TCN2, TCOF1, TCTN1, TCTN2, TDP2, TEP1, TET1, TGFBR1, TGFBR2, TGFBR3, THADA, THRAP3, TIA1, TINAGL1, TIPARP, TLE4, TLR5, TMEM135, TMEM14A, TMEM175, TMTC2, TNC, TP53, TPRX1, TPX2, TRAF5, TRAK2, TRIP13, TRPS1, TSC1, TSPAN11, TSPYL6, TTC13, TTF1, TTI1, TTK, TTLL5, TTYH2, TUBE1, TUT4, TYK2, U2SURP, UBAP2, UBN2, UBR5, ULK2, USP25, USP34, USP36, USP7, VAV1, VGLL3, VIRMA, VPS13C, VPS13D, VPS16, VPS8, VPS9D1, VRK1, VRK2, VWA5A, VWA8, WAC, WBP11, WDR19, WDR27, WDR47, WDR70, WDR90, WDR91, WWC3, WWP2, XRCC5, XRCC6, YAE1, YTHDF3, ZBTB11, ZBTB21, ZBTB45, ZBTB5, ZC3H7B, ZCCHC8, ZDBF2, ZFAND4, ZFC3H1, ZFHX3, ZFP36L2, ZFR, ZFYVE27, ZKSCAN5, ZMYM1, ZMYND8, ZNF14, ZNF142, ZNF16, ZNF160, ZNF174, ZNF2, ZNF211, ZNF217, ZNF236, ZNF267, ZNF318, ZNF319, ZNF343, ZNF384, ZNF385A, ZNF407, ZNF432, ZNF528, ZNF592, ZNF595, ZNF600, ZNF609, ZNF646, ZNF664, ZNF701, ZNF705A, ZNF750, ZNF75A, ZNF765, ZNF780A, ZNF780B, ZNF800, ZNF805, ZNHIT2, ZYG11B

Column: 41467_2019_9762_MOESM7_ESM.xlsx-ADC_Mut_Compare-Gene
Caption: In lung ADC, TP**5**  Supplementary Data 5
Genes (813): A2M, ABAT, ABCA1, ABCB10, ABCC4, ABI3BP, ABL2, ACACB, ACO1, ACSL3, ACTG2, ACTN4, ACVR1B, ADAM28, ADAMTS12, ADAMTS14, ADAMTS2, ADAMTS4, ADAR, ADAT1, ADCY7, ADNP2, ADPRH, ADSS1, AFF3, AGA, AGO4, AIFM1, AKAP1, AKAP11, ALKBH4, AMBRA1, ANGPTL2, ANK3, ANKRD20A1, ANKRD44, ANO6, ANTXR1, APC, APPBP2, ARAF, ARAP2, ARFGAP1, ARFGEF1, ARHGAP31, ARHGAP35, ARHGEF12, ARID1A, ARID2, ARPC2, ASAP1, ASAP2, ASPHD2, ASTE1, ASXL1, ATAD2, ATAD5, ATF7IP, ATG3, ATL1, ATM, ATP13A3, ATP2A2, ATP6V0A2, ATP6V1A, ATP8B1, ATXN2L, ATXN3, ATXN7L2, AXIN1, B2M, BABAM2, BACH1, BAMBI, BBS12, BCOR, BCR, BIRC5, BMP1, BOC, BPTF, BRAF, BRCA1, C2CD3, CACHD1, CACNA1A, CANT1, CAPRIN2, CARD6, CASD1, CASP1, CBL, CBX6, CCAR2, CCDC14, CCT8, CD209, CD248, CD2AP, CD300A, CD36, CD4, CD40, CD5, CD53, CD84, CDC123, CDH1, CDH10, CDH3, CDK12, CDK14, CDK17, CDKN1B, CDKN2A, CEBPZ, CELSR1, CELSR3, CEP128, CEP76, CERK, CFAP251, CGREF1, CGRRF1, CHD3, CHD6, CHD8, CHEK1, CHIT1, CHST10, CHUK, CIC, CIMAP1D, CIZ1, CLCN4, CLIP1, CLN3, CMTR2, CNNM1, COASY, COL12A1, COL15A1, COL1A2, COL27A1, COL5A2, COL6A3, COL7A1, COL8A1, COMMD4, COPA, COPS2, CPAP, CPEB4, CPED1, CPNE3, CPPED1, CPSF1, CPXM1, CPZ, CRACR2A, CREBBP, CRIM1, CRISPLD1, CRTC3, CSF1R, CTAGE4, CTNNB1, CTSF, CTSS, CUEDC1, CUL3, CWC22, CXXC1, CYLD, CYRIB, DACH1, DBN1, DCBLD2, DDAH2, DDX31, DDX3X, DENND4B, DHRS7, DHX15, DHX32, DHX8, DIS3, DIS3L, DLST, DNAJC14, DNAJC27, DNMT3A, DOCK10, DOT1L, DPY19L1, DPY19L4, DRC9, DROSHA, DSP, DST, DUSP22, DUSP9, ECPAS, EDARADD, EDC3, EDIL3, EEF2, EEF2K, EFCAB14, EFS, EGFR, EHMT1, EIF3D, EIF3H, EIF4G1, EIF4G3, EIF5A2, ENAH, EP300, EPS8, ERBB2, ERRFI1, ESCO1, ESF1, ESYT3, ETV6, EVPL, EXOC1, EXOC2, EXOC8, EXPH5, EZH2, F2R, FABP7, FAF2, FAHD2B, FAM107B, FAM13A, FANCM, FAS, FAT1, FAT2, FBF1, FBXL18, FBXL4, FBXO21, FBXW7, FBXW9, FCGBP, FCGR2B, FCHO1, FGFR2, FGFR3, FGFRL1, FGGY, FIBP, FLCN, FLRT3, FLT1, FN1, FOSL2, FOXP1, FRMD4A, FRMD6, FUBP1, FUS, FYB1, G3BP1, GALNT2, GALNT6, GATAD2B, GBA2, GIMAP6, GIMAP8, GIN1, GJB1, GMPPA, GMPR, GNL3L, GOLGA3, GOLGB1, GOPC, GPATCH4, GPC3, GPRC5C, GREB1, GTF2H1, GUCY1A1, GYPC, GZMA, HAUS3, HCFC2, HDLBP, HEATR5B, HERC3, HERC4, HERPUD1, HGD, HIF3A, HIVEP1, HIVEP3, HMG20B, HNF4G, HNRNPA2B1, HNRNPM, HNRNPUL2, HOXB3, HRAS, HSPA6, HTRA1, IBTK, IFIH1, IGF2BP3, IGF2R, IGHMBP2, IL4I1, IL7R, ILF3, INPP5D, INPPL1, INSR, IQSEC2, ITGAE, ITGAL, ITGAX, ITGB4, ITGB8, ITGBL1, ITPR1, ITSN1, JADE1, KARS1, KAT6A, KATNBL1, KCNJ11, KCNMB3, KCNN3, KCTD3, KCTD5, KDM3B, KDM6A, KEAP1, KIF21B, KIF2C, KIF9, KIFC1, KIFC3, KIRREL1, KLF5, KLF7, KLHL42, KMT2C, KMT2D, KPNA2, KRAS, KRT10, KRT23, KRTAP10-1, L3MBTL2, LAIR1, LAMA4, LAMB3, LAMC1, LARP1, LATS1, LDB2, LIMA1, LIPG, LLGL2, LMAN2, LMBRD1, LMLN, LMTK2, LPCAT1, LPIN1, LPP, LRIG2, LRP10, LRP5, LRPPRC, LRRC15, LTBP1, LTBP3, LTN1, LYAR, LZTR1, LZTS1, MAGEH1, MAML2, MAP1B, MAP9, MAPK8IP1, MAPK9, MARK4, MAST3, MATCAP1, MATR3, MAX, MAZ, MB21D2, MBD1, MBD6, MBTPS1, MCC, MCTP2, MCTS1, MDC1, MDH2, ME2, MED12, MED15, MED23, MED26, MEMO1, MET, MFN2, MFSD2A, MGA, MGAT1, MIA3, MIB1, MIDN, MINDY4, MKRN2, MMAA, MMP19, MOCOS, MON2, MORF4L1, MRE11, MRPL2, MRPS35, MS4A6A, MSH2, MSN, MTCH2, MTHFD1, MUC17, MUC2, MYF5, MYOF, N4BP1, NAA15, NADK, NADSYN1, NBPF9, NCKAP1L, NCOA3, NCOA6, NCOA7, NCOR2, NDUFS6, NDUFV1, NEK9, NF1, NF2, NFKBIZ, NFS1, NIPBL, NOP2, NOP56, NOTCH1, NR4A1, NR4A2, NRAS, NSD1, NSFL1C, NSUN3, NT5C3A, NUDCD3, NUDT12, NUFIP2, NUMA1, NUP133, NUP205, OARD1, OAS1, OCRL, OFD1, OLFML2A, OMA1, OPN3, PABPC1, PABPC3, PACS1, PACS2, PALM, PANX1, PARVG, PASK, PBRM1, PC, PCLO, PCNT, PCNX1, PDK1, PDZD7, PFKFB2, PGBD1, PHC3, PHF6, PHIP, PHKA1, PIBF1, PIK3AP1, PIK3C2B, PIK3C3, PIK3CA, PIK3R1, PIK3R3, PIKFYVE, PIP4K2C, PKN1, PKP4, PLA2G4A, PLCL2, PLEK, PLEKHB2, PLEKHG5, PLOD3, PLXNB2, PLXND1, PNISR, POP1, POT1, POTED, POTEE, POU2F2, PPARGC1A, PPP1R15A, PPP1R3D, PPP2R2B, PPP2R5B, PPP3CA, PPP6R1, PPRC1, PRAG1, PRF1, PRIM1, PRKAR2B, PRKCB, PRKD1, PROM1, PRORP, PRR11, PSMD3, PTEN, PTGIS, PTOV1, PTPN4, PTPRC, PTPRH, PTPRU, PTPRZ1, QTRT1, RAB3GAP1, RAB3IP, RABEPK, RAD21, RAD50, RALGAPB, RAPGEF5, RARA, RASA1, RASAL3, RB1, RBBP6, RBM10, RBM28, RBPMS, RC3H2, REPIN1, REST, RFWD3, RGS1, RHEB, RIOK3, RIPK2, RNASEH1, RNF111, RNF6, RPAP1, RPL5, RPS6KB1, RSAD2, RSBN1, RUFY2, RXRB, RXYLT1, SAAL1, SAMD4B, SCAF8, SCUBE2, SCYL2, SEC22A, SEC23IP, SEC24C, SEC24D, SEC31A, SELENON, SELP, SELPLG, SEMA3A, SEMA4F, SERAC1, SERGEF, SERPINF1, SETD2, SETDB1, SETX, SF1, SF3B1, SFTPB, SH3BP1, SH3D19, SH3RF2, SH3TC1, SIGLEC1, SIRPA, SIRPB1, SIRT1, SKIC3, SLAMF8, SLC11A1, SLC12A6, SLC17A9, SLC29A2, SLC2A1, SLC2A10, SLC39A1, SLC39A6, SLC4A3, SLC4A4, SLC4A5, SLC60A2, SLC9A2, SLCO2A1, SLFN11, SMAD4, SMARCA4, SMARCC1, SMARCC2, SMG6, SNRK, SNTB1, SNX9, SOS1, SOS2, SP100, SPAG1, SPAG7, SPEF2, SPG7, SPICE1, SPINK5, SPTY2D1, SRGAP1, SRPX, SRRM2, SRSF2, SSH2, ST3GAL6, STAG2, STIL, STIM1, STIP1, STK11, STOX1, SUCO, SUN1, SURF2, SUZ12, SYNCRIP, SYNE2, SYNRG, SYT11, TAB3, TAF2, TARS2, TBC1D1, TBXAS1, TCHP, TCOF1, TCTN1, TCTN2, TDG, TDP2, TEC, TEP1, TET1, TGFBR1, TGFBR2, TGFBR3, TGOLN2, THADA, THRAP3, TIA1, TICAM1, TIMCC, TINAGL1, TIPARP, TLE4, TLR5, TM7SF3, TMEM135, TMEM164, TMEM175, TMIE, TMTC2, TNC, TOR1A, TP53, TPRA1, TPRX1, TPX2, TRAF3, TRAF6, TRAK2, TRIM16, TRIP4, TRPS1, TSC1, TSPAN11, TSPYL6, TSR1, TTC13, TTF1, TTI1, TTLL5, TTYH2, TUT4, TYK2, U2SURP, UBAP2, UBC, UBN2, UBR5, ULK2, USP25, USP34, USP36, USP7, VARS1, VBP1, VCL, VGLL3, VIM, VIRMA, VMP1, VPS13C, VPS13D, VPS16, VPS8, VPS9D1, VRK2, VWA5A, VWA8, WAC, WBP11, WDR19, WDR70, WDR90, WDR91, WWC3, WWP2, XRCC4, XRCC5, XRCC6, YTHDF3, ZBTB11, ZBTB21, ZC3H7B, ZCCHC8, ZDBF2, ZDHHC23, ZDHHC5, ZFAND4, ZFC3H1, ZFHX3, ZFP36L1, ZFP36L2, ZFR, ZGPAT, ZKSCAN5, ZNF142, ZNF16, ZNF160, ZNF181, ZNF207, ZNF211, ZNF217, ZNF223, ZNF236, ZNF256, ZNF267, ZNF28, ZNF318, ZNF319, ZNF343, ZNF407, ZNF432, ZNF484, ZNF528, ZNF595, ZNF646, ZNF700, ZNF701, ZNF750, ZNF75A, ZNF765, ZNF780B, ZNF800, ZNF805

Column: 41467_2019_9762_MOESM15_ESM.xlsx-Fig1a-Unnamed_3
Caption: Patient clinical data (deidentified) were provided in the Supplementary Data **1**  Source Data
Genes (29): AANAT, ACTN4, AP2M1, ATP4B, BAG1, BMP8B, BPIFA1, CA9, CACNA1C, CD274, CLOCK, EGFR, EPHA3, EYS, FGFR1, FOXA1, HMGCS2, MAPK1, MDH1, MMP1, MYC, OR4K5, PAX9, PDGFRA, PSMD8, REL, SOX2, TMEM11, TPD52L1

Column: 41467_2019_9762_MOESM15_ESM.xlsx-Fig1a-Unnamed_4
Caption: Patient clinical data (deidentified) were provided in the Supplementary Data **1**  Source Data
Genes (35): ACOX1, ADRA2B, B4GALT1, BCL11A, BCL2L1, CCND1, CD72, CDK5RAP1, COL4A1, COL9A2, CPM, CTTN, DDHD2, DPF1, DVL3, FKBP4, FXR1, HSD3B1, HTR1F, LGALS4, MMP3, NDUFS6, NFE2L2, NKX2-1, NMU, NSD3, OR11H2, OTX1, PAX9, PLGRKT, POU5F1B, RNF217, SEC61G, SGCB, USP22

Column: 41467_2019_9762_MOESM15_ESM.xlsx-Fig1a-Unnamed_5
Caption: Patient clinical data (deidentified) were provided in the Supplementary Data **1**  Source Data
Genes (38): ARHGAP1, BPIFB1, CCT6A, CDK3, CNGA3, COL4A2, CPM, CRISP1, CTTN, DCUN1D4, DHRS7B, FANCG, FGF3, FOXM1, FOXS1, GATA6, HNRNPA3, HSD3B2, KCNK6, LANCL2, LETM2, LGALS7, LYZ, MMP7, MYCL, NFX1, NKX2-8, NSD3, OR4K1, PAPOLG, PDCD1LG2, POU1F1, SDHA, SOX2, SSTR1, TMEM165, UGP2, USP13

Column: 41467_2019_9762_MOESM15_ESM.xlsx-Fig1a-Unnamed_6
Caption: Patient clinical data (deidentified) were provided in the Supplementary Data **1**  Source Data
Genes (36): ALDH1A3, BPIFB6, BYSL, CALCR, CCT4, CGGBP1, CHIC2, CHRM4, COX5B, EGFR, EIF2B5, EVPL, F7, FGF3, GNS, ID1, LAMA3, MBIP, MDM2, MMP8, NINJ2, NKX2-1, NOTCH2, NPR2, OR4K15, PEX5L, PLPP5, PPFIA1, PPT1, PSMD8, SLC6A3, SPECC1, SPINK4, SPINT2, SRD5A3, VOPP1

Column: 41467_2019_9762_MOESM15_ESM.xlsx-Fig1a-Unnamed_7
Caption: Patient clinical data (deidentified) were provided in the Supplementary Data **1**  Source Data
Genes (36): ABCC5, B3GNT2, BPIFA3, BRMS1L, C6, CHD2, CHMP2B, CHMP5, CNOT2, DNAJC19, DUSP2, F10, F2, FADD, FDXR, FGF4, IFNG, KRIT1, LETM2, MMP10, MYC, NATD1, NIPSNAP2, NKX2-8, NPC1, OR4N2, OR4N4, PDCL2, RAD52, RLF, RUNX2, RYR1, SIPA1L3, SLC9A3, TBX15, TPX2

Column: 41467_2019_9762_MOESM15_ESM.xlsx-Fig1a-Unnamed_8
Caption: Patient clinical data (deidentified) were provided in the Supplementary Data **1**  Source Data
Genes (35): ANO1, ATP5MC3, BPIFA2, C7, CATSPERG, CCL19, CCND3, CDK6, DPF1, EHBP1, FOXJ1, GAS6, IGF1R, INPP4A, KDM5A, LGALS9B, LRP4, LYZ, MBIP, MCF2L2, MMP12, OR4K2, PABPC4, PHKG1, POU5F1B, PPFIA1, PTPRB, RBBP8, REM1, SLC25A21, TERT, TTC14, USP46, WARS2, ZNF654

Column: 41467_2019_9762_MOESM15_ESM.xlsx-Fig1a-Unnamed_9
Caption: Patient clinical data (deidentified) were provided in the Supplementary Data **1**  Source Data
Genes (34): AFF3, ATP11B, BAGE, BPIFB4, C19orf33, C3orf38, C9, CCDC39, CCL21, CDC5L, CHN1, CYP51A1, FADD, GALK1, HM13, ING1, KCNK6, MDK, MDM2, MEF2A, MMP13, POTEB, POTEG, PSPH, PTPRR, RALGAPA1, RASL11B, SLC25A21, SLC6A12, SS18, TRIP13, WDPCP, WDR3, ZMPSTE24

Column: 41467_2019_9762_MOESM15_ESM.xlsx-Fig1a-Unnamed_10
Caption: Patient clinical data (deidentified) were provided in the Supplementary Data **1**  Source Data
Genes (31): ADAM30, CDH6, CHRNA1, CNOT2, COX4I2, CWH43, CXADR, DGKZ, DNAH8, FGF19, GNGT1, GRB2, LAMP1, LAMP3, LRATD2, MIPOL1, MMP20, OR11H12, PCSK6, PDCD6, PPIE, SEC61G, SLC6A13, SPINT2, TAF4B, TESK1, TSPAN8, VGLL3, VPS54, WDR87, ZAP70

Column: 41467_2019_9762_MOESM15_ESM.xlsx-Fig1a-Unnamed_11
Caption: Patient clinical data (deidentified) were provided in the Supplementary Data **1**  Source Data
Genes (32): ATF2, BPIFB3, BST2, CAP1, CIAO1, CLEC14A, DAB2, DCUN1D1, FIP1L1, GRIN2C, GRK1, MAP4K1, MMP27, MYEOV, MYLK2, OR4M2, OR4Q3, PELI1, PEX1, PEX16, PHGDH, PTPRB, RIOK3, SLC12A7, SLC29A1, SNRPA1, SUMF2, TEAD4, TLN1, TMPRSS15, YEATS4, YIF1B

Column: 41467_2019_9762_MOESM15_ESM.xlsx-Fig1a-Unnamed_12
Caption: Patient clinical data (deidentified) were provided in the Supplementary Data **1**  Source Data
Genes (29): ANO1, ATG13, CACNA1A, CDK14, CHCHD2, COMMD1, DEFB118, DYNC2H1, EIF5B, FGF10, FRZB, GCLC, H3-3B, HAO2, HSPA13, KLHL24, LGR5, LNX1, MACF1, NR2F2, OR4M1, PPP1R14A, PTPRR, SOX1, TPM2, TPPP, TULP3, ZFP30, ZNF521

Column: 41467_2019_9762_MOESM15_ESM.xlsx-Fig1a-Unnamed_13
Caption: Patient clinical data (deidentified) were provided in the Supplementary Data **1**  Source Data
Genes (28): ACTR1B, CABYR, CCT2, CKAP5, DCUN1D5, DUSP15, EXOC3, FYB1, GLO1, HEYL, HOXD1, LTO1, MRPL58, MRPS17, MTERF1, OCIAD2, PARL, POTEM, RAP1B, RASGRP4, REG4, SIPA1L3, ST8SIA2, TFDP1, TMEM17, TPTE, TSPAN9, VCP

Column: 41467_2019_9762_MOESM15_ESM.xlsx-Fig1a-Unnamed_14
Caption: Patient clinical data (deidentified) were provided in the Supplementary Data **1**  Source Data
Genes (23): CHSY1, COMP, CUL4A, EIF3K, ERC1, FRS2, GDNF, GLP1R, HOXD3, HPCAL4, ITGB4, LANCL2, NRIP1, PHF21A, RECK, RMC1, SPATA18, TFPI2, TSLIG3C, TSPAN8, TXNDC9, YEATS2, ZNF697

Column: 41467_2019_9762_MOESM15_ESM.xlsx-Fig1a-Unnamed_15
Caption: Patient clinical data (deidentified) were provided in the Supplementary Data **1**  Source Data
Genes (23): AMBRA1, ARID5A, BTG3, CPSF6, FZD1, GGN, GHR, GSTA1, HOXD4, IMPACT, IRS2, IRX4, ITFG2, LLGL2, MCCC1, NCAN, RGP1, SYNM, TRIT1, TTLL9, VOPP1, YEATS4, ZNF571

Column: 41467_2019_9762_MOESM15_ESM.xlsx-Fig1a-Unnamed_16
Caption: Patient clinical data (deidentified) were provided in the Supplementary Data **1**  Source Data
Genes (24): AKAP9, CATSPERG, CEP72, CSTPP1, DEFB115, GSTA2, HMGA2, HMGCS1, HOXD8, KCNMB4, MAP6D1, MGAT4A, MIB1, NR2F6, OXCT2, PROZ, PRPSAP1, RUSC2, SCFD2, SPAG17, SPRED3, USP25, WNK1, ZNF479

Column: 41467_2019_9762_MOESM15_ESM.xlsx-Fig1a-Unnamed_17
Caption: Patient clinical data (deidentified) were provided in the Supplementary Data **1**  Source Data
Genes (23): ADIPOR2, AHRR, ANKIB1, ARHGEF7, B3GNT5, C19orf33, CREB3, DEFB116, DYRK2, GDF1, GSTA3, GSX2, HOXD9, HRH4, IL7R, RBM11, RPL38, SLC35E3, SLCO3A1, SMAP2, SNRNP200, VSTM2A, ZNF408

Column: 41467_2019_9762_MOESM15_ESM.xlsx-Fig1a-Unnamed_18
Caption: Patient clinical data (deidentified) were provided in the Supplementary Data **1**  Source Data
Genes (22): CDC16, CREB3L1, CTAGE1, DEFB119, DNAJB1, EXO5, GOLGA6L6, GSTA4, HOXD10, KLHL6, LGR5, LIFR, LINS1, LRRC66, MRPL36, NCAPH, NUP107, SAMD9, SUMO2, UNC13B, WDR87, WNT5B

Column: 41467_2019_9762_MOESM15_ESM.xlsx-Fig1a-Unnamed_19
Caption: Patient clinical data (deidentified) were provided in the Supplementary Data **1**  Source Data
Genes (21): BRD9, CCL27, DEFB121, GUCA1A, HOXD11, HTR3C, IL12RB1, LARGE2, MCTP2, NPR3, RAB3IP, RHNO1, RUMY2, RXYLT1, SLC35D4, SRP68, TMEM131, TUBGCP3, VPS50, ZFP69B, ZNF607

Column: 41467_2019_9762_MOESM15_ESM.xlsx-Fig1a-Unnamed_20
Caption: Patient clinical data (deidentified) were provided in the Supplementary Data **1**  Source Data
Genes (19): BEST3, C21orf91, CABLES1, CCT2, GATAD1, GUCA1B, HARBI1, HOXD12, HTR3D, INSL3, NRIP2, NT5C1A, OXCT1, SELENOS, SSTR2, TNFSF13B, UNC50, YIF1B, ZDHHC11

Column: 41467_2019_9762_MOESM15_ESM.xlsx-Fig1a-Unnamed_21
Caption: Patient clinical data (deidentified) were provided in the Supplementary Data **1**  Source Data
Genes (23): ADAR, CCDC77, CNNM4, DEFB123, DNAJB5, ERVMER34-1, FRS2, GALR2, HCRTR2, HOXD13, HTR3E, JAK3, LPCAT1, LRRC10, MFSD2A, OSBPL1A, PPP1R14A, PRKAA1, RASA3, RBM48, RGMA, SAMSN1, ZNF713

Column: 41467_2019_9762_MOESM15_ESM.xlsx-Fig1a-Unnamed_22
Caption: Patient clinical data (deidentified) were provided in the Supplementary Data **1**  Source Data
Genes (17): ALDH9A1, CACNA2D4, CLPTM1L, CNNM3, CPSF6, DEFB124, HSP90AB1, ITGA4, JUND, MYO16, PRLR, RASGRP4, SPAG8, SPHK1, TMCO2, TTC23, TTC39C

Column: 41467_2019_9762_MOESM15_ESM.xlsx-Fig1a-Unnamed_23
Caption: Patient clinical data (deidentified) were provided in the Supplementary Data **1**  Source Data
Genes (19): APCS, ATP11A, CHODL, FBXL14, IL17A, ITGAV, KCNIP3, KCNN1, LRRK1, MCTS2, NKD2, PSMA8, PTGER4, SAMD9L, SIT1, SLC16A5, WIF1, ZNF573, ZNF684

Column: 41467_2019_9762_MOESM15_ESM.xlsx-Fig1a-Unnamed_24
Caption: Patient clinical data (deidentified) were provided in the Supplementary Data **1**  Source Data
Genes (16): ANKRD29, APOA2, CYP4F3, DCP1B, FAHD2A, HEPACAM2, IRAK3, MCF2L, MCM3, NEUROD1, NHERF1, RAD1, STOML2, TM2D3, TSLIG3C, ZFP69

Column: 41467_2019_9762_MOESM15_ESM.xlsx-Fig1a-Unnamed_25
Caption: Patient clinical data (deidentified) were provided in the Supplementary Data **1**  Source Data
Genes (18): ANKRD39, ARNT, ARRDC4, B4GALNT3, BMP8A, BORCS8-MEF2B, CAPN12, CCDC127, COG1, FAM133B, KCTD1, LIPI, MDFI, NFE2L2, RPL37, SLC9D1, TMEM8B, XPOT

Column: 41467_2019_9762_MOESM15_ESM.xlsx-Fig1a-Unnamed_26
Caption: Patient clinical data (deidentified) were provided in the Supplementary Data **1**  Source Data
Genes (13): ATP1A2, DCUN1D2, FAM178B, GRIP1, MACF1, MEA1, OR2S2, PDE1A, PLEKHG4B, RAB8A, RECQL5, SELENOP, WNK1

Column: 41467_2019_9762_MOESM15_ESM.xlsx-Fig1a-Unnamed_27
Caption: Patient clinical data (deidentified) were provided in the Supplementary Data **1**  Source Data
Genes (14): ANKRD10, ATP1A4, GBA2, IQSEC3, LEMD3, MEP1A, MRPL30, MYO9B, POTED, SKP2, SP3, TARS3, TMEM94, ZNF540

Column: 41467_2019_9762_MOESM15_ESM.xlsx-Fig1a-Unnamed_28
Caption: Patient clinical data (deidentified) were provided in the Supplementary Data **1**  Source Data
Genes (14): ATOSB, ATP1B1, ATP5PD, GGN, IRX2, ITPRID2, KCNMB4, LRRC28, LRTM2, MOCS1, NDUFB7, RAB20, REV1, SLC1A3

Column: 41467_2019_9762_MOESM15_ESM.xlsx-Fig1a-Unnamed_29
Caption: Patient clinical data (deidentified) were provided in the Supplementary Data **1**  Source Data
Genes (13): ASB7, BCL9, CD300C, HINT2, LIPT1, MMUT, NAXD, NOTCH3, SLC6A19, TARS1, TBK1, TTN, ZNF793

Column: 41467_2019_9762_MOESM15_ESM.xlsx-Fig1a-Unnamed_30
Caption: Patient clinical data (deidentified) were provided in the Supplementary Data **1**  Source Data
Genes (13): BGLAP, CD300A, IL22, LYSMD4, NFKBIE, PCID2, PDE4C, PIGO, SEMA4C, SLC6A18, SPRED3, WIPF1, ZBTB35

Column: 41467_2019_9762_MOESM15_ESM.xlsx-Fig1a-Unnamed_31
Caption: Patient clinical data (deidentified) were provided in the Supplementary Data **1**  Source Data
Genes (13): AGPS, ARHGEF39, CASQ1, GGA3, LGALS7B, LRRC14B, NFYA, OSMR, PGPEP1L, PIK3R2, TMBIM4, TMEM127, UPF3A

Column: 41467_2019_9762_MOESM15_ESM.xlsx-Fig1a-Unnamed_32
Caption: Patient clinical data (deidentified) were provided in the Supplementary Data **1**  Source Data
Genes (10): CARS2, CD1A, EXOC7, KANSL3, NUP155, PEX6, PRKACA, PRKRA, SLC35E3, TMEM8B

Column: 41467_2019_9762_MOESM15_ESM.xlsx-Fig1a-Unnamed_33
Caption: Patient clinical data (deidentified) were provided in the Supplementary Data **1**  Source Data
Genes (10): CD1B, CIRSR, GRTP1, IL26, KCTD2, PAIP1, PGC, PKN1, SPATA31G1, STARD7

Column: 41467_2019_9762_MOESM15_ESM.xlsx-Fig1a-Unnamed_34
Caption: Patient clinical data (deidentified) were provided in the Supplementary Data **1**  Source Data
Genes (10): ADPRHL1, ANKRD36B, CAND1, CD1C, MRPS30, PGK2, PTGER1, SPATS1, UBE2E3, WBP2
